Paper: PMC12378236 (part 1 of 16)
Source: Rummagene, which extracts columns of genes from supplementary tables. Genes are given as human symbols even where the study used another organism, and not in the table's order.

Column: 41467_2025_62523_MOESM4_ESM.xlsx-Primers-Supplementary_Data_2_Sequences_of_oligonucleotides
Genes (56): AFP, AIRE, CCL19, CCL21, CCL25, CD83, CDX2, CLDN3, CLDN4, CXCL12, CXCL17, DLK2, DLL1, DLL4, EYA1, FOXA1, FOXA2, FOXE1, FOXG1, FOXN1, FOXP2, GATA3, GCM2, HES1, HES4, HEY1, HLA-DRA, HOXA3, IL7, IRF2, IRX3, KITLG, KRT1, KRT5, KRT8, LTBR, MAP3K14, NANOG, NFKB1, NKX2-5, ONECUT2, PAX1, PAX8, PAX9, PDX1, POU5F1, PRSS16, PSCA, PSMB11, RELA, SIX1, SOX1, SOX17, TBX1, TBXT, TRAF6

Column: 41467_2025_62523_MOESM11_ESM.xlsx-Fig_1d-mRNA_expression_of_pluripotency_DE_and_AFE_markers
Genes (6): FOXA2, IRX3, NANOG, NKX2-5, POU5F1, SOX17

Column: 41467_2025_62523_MOESM11_ESM.xlsx-Fig_1f-mRNA_expression_of_PE_and_3rd_PP_markers
Genes (9): EYA1, FOXG1, FOXN1, GCM2, HOXA3, PAX1, PAX9, SIX1, TBX1

Column: 41467_2025_62523_MOESM11_ESM.xlsx-Fig_1g-mRNA_expression_on_D18_and_D28_after_varying_doses_of_RA_from_D7_to_D18; 41467_2025_62523_MOESM11_ESM.xlsx-Fig_1g-Unnamed_1
Genes (7): EYA1, FOXN1, GCM2, HOXA3, PAX1, PAX9, TBX1

Column: 41467_2025_62523_MOESM11_ESM.xlsx-Fig_2e-mRNA_expression_in_the_mCherryhigh_mCherrylow_and_mCherry-_neg_populations
Genes (12): AIRE, CCL19, CCL21, CCL25, CD83, CLDN3, CLDN4, CXCL12, KRT5, KRT8, PRSS16, PSMB11

Column: 41467_2025_62523_MOESM11_ESM.xlsx-Fig_5a-g-Cluster_markers_of_induced_cells
Genes (1743): AASS, AATF, ABRACL, ACAT2, ACIN1, ACLY, ACP1, ACSL3, ACTB, ACTL6A, ACTN1, ACVR2B, ADAM28, ADAMTS12, ADAMTS7, ADAMTS9, ADCY8, ADGRL2, ADH5, ADI1, ADISSP, ADRM1, ADSL, ADSS2, AEN, AFDN, AFF1, AGBL5, AGFG1, AGL, AGTRAP, AHCY, AIDA, AIF1L, AIFM1, AIG1, AIMP2, AKIRIN1, AKR1B1, ALDH6A1, ALDH7A1, ALDH9A1, ALG8, ALMS1, ALYREF, AMD1, AMOT, AMOTL2, ANAPC11, ANAPC15, ANGPT2, ANKRD6, ANKRD9, ANKS6, ANLN, ANP32A, ANP32B, ANP32E, ANXA3, ANXA5, AP1M2, AP1S2, AP2M1, AP2S1, APEH, APEX1, API5, APOC1, APOE, ARF3, ARF5, ARG2, ARGLU1, ARHGAP11A, ARHGAP22, ARHGEF39, ARID1A, ARID3A, ARID3B, ARL6IP1, ARPC5L, ARRB2, ASF1A, ASF1B, ASL, ASPM, ASRGL1, ASTN2, ATAD2, ATAD5, ATP11C, ATP1B3, ATP5F1A, ATP5MF, ATP5PO, ATPAF1, AUNIP, AURKA, AURKAIP1, AURKB, AVEN, B3GNT2, B4GALT2, BABAM1, BAG1, BAG4, BAMBI, BANF1, BARD1, BAX, BAZ1B, BAZ2A, BBS7, BCAT2, BCCIP, BCL2L12, BCL7C, BCLAF1, BEX1, BIRC5, BLM, BLOC1S1, BMP7, BMPR1B, BOD1, BOLA3, BPHL, BPTF, BRCA1, BRCA2, BRCC3, BRD4, BRD7, BRIP1, BSG, BTBD7, BUB1, BUB1B, BUB3, BZW2, C12orf57, C17orf58, C19orf53, C1QBP, C1QTNF4, C1orf35, C21orf58, C3orf52, C4orf46, C9orf40, CA10, CA14, CACYBP, CADM3, CADPS2, CALM1, CALM3, CALR, CALU, CAMK1, CAMTA1, CANX, CAPN13, CAPRIN1, CAPZB, CARHSP1, CASP6, CASP8AP2, CBX1, CBX2, CBX3, CBX5, CCAR1, CCDC124, CCDC167, CCDC18, CCDC88A, CCKBR, CCNA2, CCNB1, CCNB2, CCNC, CCNF, CCT2, CCT3, CCT4, CCT5, CCT6A, CCT7, CCT8, CD24, CD276, CD320, CDC123, CDC20, CDC25A, CDC25C, CDC42, CDC45, CDC5L, CDC6, CDC7, CDCA2, CDCA3, CDCA4, CDCA5, CDCA7, CDCA8, CDH2, CDK1, CDK14, CDK2AP1, CDK4, CDK5RAP2, CDK6, CDKN3, CDT1, CECR2, CELF1, CELF2, CEMIP2, CENPA, CENPE, CENPF, CENPH, CENPK, CENPM, CENPN, CENPO, CENPU, CENPV, CENPW, CENPX, CEP135, CEP55, CEP78, CERS6, CFL1, CGN, CHAF1A, CHAF1B, CHAMP1, CHCHD3, CHD1, CHD7, CHEK1, CHN1, CHRNA5, CHST14, CHST2, CHST9, CHTF18, CIAPIN1, CIB2, CIP2A, CIT, CITED2, CKAP2, CKAP2L, CKAP5, CKB, CKS1B, CKS2, CLDN10, CLDN6, CLDN7, CLIC1, CLIC4, CLN6, CLNS1A, CLPTM1L, CLSPN, CMTM3, CNDP2, CNIH4, CNN2, CNN3, CNNM2, CNOT7, CNPY2, CNPY3, COA1, COCH, COL2A1, COL4A6, COLEC12, COMMD1, COMMD4, COPE, COPRS, COPS3, COQ2, COTL1, COXFA4, CPAP, CPD, CPE, CPNE8, CPSF3, CPSF4, CPSF6, CPVL, CRB3, CRYM, CSDE1, CSE1L, CSNK1G2, CSPP1, CST1, CTBP1, CTBP2, CTCF, CTH, CTNNAL1, CTPS1, CTSV, CTSZ, CTTNBP2, CTXN1, CUTA, CWC27, CXADR, CXCR4, CYB5A, CYB5B, CYBA, CYP26A1, CYP26C1, CYP27C1, CYREN, DAG1, DAXX, DAZAP1, DBF4, DBI, DBN1, DBNDD1, DBNDD2, DCAF13, DCP2, DCTN1, DCTPP1, DDAH1, DDAH2, DDB1, DDIT4L, DDOST, DDT, DDX11, DDX39A, DDX39B, DDX46, DEF8, DEK, DEPDC1, DEPDC1B, DERA, DERL2, DESI2, DFFA, DGKK, DHCR24, DHCR7, DHFR, DHRS13, DHX33, DHX9, DIAPH1, DIAPH3, DKC1, DLAT, DLC1, DLGAP5, DMBX1, DMKN, DNA2, DNAAF2, DNAJB11, DNAJC15, DNAJC19, DNAJC7, DNAJC8, DNAJC9, DNM1, DNMT1, DONSON, DPH3, DPY30, DPYSL3, DPYSL5, DSCC1, DTD1, DTL, DTYMK, DUSP12, DUT, DYNC2I2, DYNLL2, DYRK2, E2F1, E2F3, E2F5, EBP, ECT2, EDN1, EDNRB, EEF1AKMT4, EEF1B2, EEF1E1, EFNB2, EGFL7, EGFLAM, EHD3, EHMT2, EIF1AX, EIF2S1, EIF3A, EIF4A1, EIF4B, EIF4E, EIF4EBP1, EIF4EBP2, EIF4G1, EIF4G2, EIF5, EIF5A, ELAVL1, ELOVL2, ELOVL4, EMC10, EMC6, EMC9, EML1, EML4, ENHO, ENSA, ENTPD4, ENTPD6, ENY2, EPB41, EPB41L2, EPCAM, EPHB4, EPHB6, EPN1, EPOR, EPRS1, EPSTI1, ERAL1, ERBB3, ERG28, ERH, ERI3, ERMP1, ERP29, ESRP1, ESYT1, ETV5, EWSR1, EXO1, EXOSC3, EXOSC5, EXOSC8, EXT2, EZH2, F11R, FAAP20, FABP7, FADS1, FADS2, FAM111B, FAM117A, FAM184A, FAM241A, FAM241B, FANCB, FANCD2, FANCG, FANCI, FAR2, FARP1, FARSB, FASN, FBL, FBXO22, FBXO30, FBXO5, FBXW4, FDFT1, FDPS, FEN1, FERMT2, FGF13, FGF16, FGF5, FGF8, FGFR1, FH, FIBIN, FIBP, FIGN, FIGNL2, FKBP3, FKBP4, FKBP8, FLAD1, FLOT2, FLT1, FMR1, FN1, FOLR1, FOXA2, FOXA3, FOXC1, FOXC2, FOXI2, FOXI3, FOXM1, FSCN1, FSD1, FSHR, FSTL1, FTL, FUBP1, FUCA2, FUNDC2, FUS, FXN, FXYD6, FYB2, FZD2, FZD5, FZD7, G2E3, G3BP1, G3BP2, G6PC3, G6PD, GAB2, GABPB1, GAL, GALNT1, GALNT14, GALNT7, GANAB, GART, GATA3, GCAT, GCDH, GCH1, GCSH, GDE1, GDF11, GDF6, GDI2, GEN1, GET3, GFRA1, GGCT, GGH, GGT7, GINS1, GINS2, GINS3, GINS4, GJA1, GJC1, GLDC, GLI3, GLO1, GLOD4, GLRX3, GLRX5, GLUL, GMFB, GMNN, GNAI2, GNAS, GNG10, GNG2, GNG5, GNPDA1, GNPNAT1, GOT1, GOT2, GPATCH4, GPC3, GPN3, GPR160, GPS1, GPX3, GPX4, GRAMD1B, GREB1, GREB1L, GRHL1, GRIA3, GRSF1, GSTA2, GSTP1, GTF2A2, GTF3A, GTF3C6, GTPBP4, GTSE1, GYG2, H1-10, H1-2, H1-4, H1-5, H2AC11, H2AC12, H2AC20, H2AX, H2AZ1, H2AZ2, H2BC18, H2BC9, H3-3A, H3C10, H3C2, H3C4, H3C8, H4C3, HACD1, HACD3, HAPLN3, HAS2, HAT1, HAUS1, HAUS2, HCFC1, HDAC1, HDAC2, HDGF, HDGFL3, HEATR1, HELLS, HEPH, HIF1A, HIKESHI, HINT2, HIP1, HJURP, HM13, HMBS, HMCN1, HMGA1, HMGB1, HMGB2, HMGB3, HMGCR, HMGCS1, HMGN1, HMGN2, HMGN3, HMMR, HNMT, HNRNPA0, HNRNPA1, HNRNPA2B1, HNRNPA3, HNRNPAB, HNRNPC, HNRNPD, HNRNPDL, HNRNPF, HNRNPH1, HNRNPH2, HNRNPH3, HNRNPK, HNRNPL, HNRNPM, HNRNPR, HNRNPU, HNRNPUL1, HOMER1, HOMER3, HS3ST3B1, HSBP1, HSD17B10, HSP90AA1, HSP90AB1, HSP90B1, HSPA4, HSPA5, HSPA8, HSPA9, HSPBP1, HSPD1, HSPE1, HSPH1, HTATSF1, HUWE1, HYCC1, HYOU1, IARS1, ICA1, ID1, ID3, IDH1, IFRD2, IGF2BP1, IGF2BP3, IGFBPL1, IGSF11, IGSF21, IKZF2, ILF2, ILF3, IMMT, IMPA2, IMPDH1, INA, INCENP, INPP5F, IPO5, IPO8, IPO9, IRX5, ISL1, ITGA5, IWS1, JADE1, JADE3, JAG1, JPT1, JPT2, KCNE5, KCNK12, KDELR2, KDM1A, KDM6A, KHDRBS1, KHDRBS3, KHSRP, KIAA1958, KIF11, KIF14, KIF15, KIF18A, KIF20A, KIF20B, KIF22, KIF23, KIF2C, KIF4A, KIF5C, KIFC1, KIT, KLHL14, KLHL23, KLHL4, KLHL7, KNL1, KNOP1, KNSTRN, KPNA2, KPNB1, KRAS, KRI1, KRT18, KRT8, L3MBTL3, LAMA1, LAMTOR1, LAMTOR4, LANCL2, LAPTM4B, LAS1L, LBH, LBR, LDHB, LDLR, LEPROTL1, LGI1, LIG1, LIG3, LIM2, LIN28A, LIN28B, LINGO1, LLGL2, LMNB1, LMNB2, LPAR2, LPGAT1, LRATD2, LRR1, LRRC42, LRRC59, LRRCC1, LSAMP, LSM14A, LSM2, LSM3, LSM4, LSM5, LSM6, LSM7, LSM8, LSR, LTBP1, LY6E, LYAR, MACF1, MACROH2A1, MACROH2A2, MAD2L1, MAD2L2, MAGOH, MAGOHB, MAL2, MAP2K6, MAP4K4, MAP7D1, MAP7D3, MAPK1IP1L, MAPRE1, MARCKSL1, MARVELD2, MARVELD3, MAT2A, MAZ, MCF2L2, MCM10, MCM2, MCM3, MCM4, MCM5, MCM6, MCM7, MCRS1, MCUR1, MDC1, MDH1, MDK, MDN1, MEA1, MELK, MESD, MEST, MEX3A, MEX3D, MFAP2, MFGE8, MGST1, MICAL1, MICOS10, MID1IP1, MIIP, MINPP1, MIS18A, MIS18BP1, MKI67, MLEC, MMP15, MMS22L, MND1, MPHOSPH6, MPND, MPPED2, MPV17L2, MRC2, MRPL11, MRPL12, MRPL13, MRPL15, MRPL23, MRPL3, MRPL37, MRPL47, MRPL50, MRPL51, MRPL9, MRPS15, MRPS18A, MRPS26, MRPS34, MRPS6, MRPS7, MRPS9, MRS2, MRTO4, MSH2, MSH6, MSMO1, MSN, MT-ATP6, MTAP, MTARC1, MTCH2, MTF2, MTFP1, MTG1, MTHFD1, MTHFD1L, MTHFD2, MTHFS, MTPN, MVD, MYBL2, MYCBP, MYH10, MYL6, MYO1B, MYO6, MZT1, NAA15, NAA50, NACC1, NAE1, NANS, NAP1L1, NAP1L4, NASP, NAV2, NCAPD2, NCAPG, NCAPG2, NCAPH, NDC1, NDC80, NDUFA11, NDUFA13, NDUFAB1, NDUFAF4, NDUFAF8, NDUFB11, NDUFC2, NDUFS5, NDUFS6, NECAB1, NECTIN2, NEDD9, NEK2, NEU1, NEXN, NFATC2IP, NFYB, NHERF1, NHP2, NICOL1, NID1, NID2, NIP7, NIPSNAP1, NKAIN1, NKX2-3, NKX2-5, NKX2-6, NLGN4X, NLN, NME1, NME2, NME4, NMU, NOL11, NOL9, NOLC1, NONO, NOP10, NOP14, NOP16, NOP56, NOP58, NOPCHAP1, NPM1, NPM3, NQO1, NQO2, NR6A1, NRAS, NRG1, NRN1L, NRP2, NSD2, NSDHL, NSL1, NSMCE4A, NSUN5, NT5C, NT5C2, NT5C3B, NT5DC1, NT5DC2, NTAN1, NTAQ1, NUCB2, NUCKS1, NUCLEOLIN, NUDC, NUDT1, NUDT11, NUDT15, NUDT21, NUDT3, NUDT4, NUF2, NUFIP1, NUP107, NUP155, NUP205, NUP210, NUP50, NUP62, NUP93, NUSAP1, NUTF2, OCIAD2, OCLN, ODC1, OGA, OIP5, OLA1, OLFML3, ORC1, ORC6, OSTC, OTOGL, OTX1, OTX2, P4HB, PA2G4, PABPC1, PABPN1, PAFAH1B3, PAGR1, PAICS, PAIP1, PALM2AKAP2, PAMR1, PAQR9, PARD3B, PARD6B, PARK7, PARL, PARP1, PARPBP, PAWR, PBDC1, PBRM1, PCDH7, PCLAF, PCMT1, PCNA, PCNT, PCOLCE2, PCSK5, PCTP, PCYT2, PDAP1, PDCD5, PDE7A, PDF, PDGFRL, PDIA3, PDIA4, PDIA6, PEBP1, PEPD, PFAS, PFN1, PGD, PGP, PHB1, PHB2, PHF19, PHF20, PHF21B, PHF5A, PHGDH, PHIP, PHPT1, PIF1, PIH1D1, PIMREG, PIN1, PITPNC1, PITX2, PKD2, PKDCC, PKIB, PKMYT1, PKN3, PKP2, PLAGL2, PLCG2, PLEKHA8, PLEKHB1, PLEKHG4B, PLEKHJ1, PLEKHO1, PLK1, PLK4, PLPP5, PLPPR3, PMEL, PMF1, PMS1, PNKP, PNN, PNP, PNPLA2, PNPLA3, POC1A, PODXL, PODXL2, POLA1, POLA2, POLD1, POLD2, POLD3, POLE, POLQ, POLR1F, POLR1G, POLR2C, POLR2D, POLR2E, POLR2F, POLR2H, POLR2I, POLR3K, POMP, POP5, POP7, POU2F1, PPA1, PPAT, PPIA, PPIB, PPIF, PPIG, PPIH, PPIL1, PPM1G, PPP1CA, PPP1CC, PPP1R14B, PPP1R1A, PPP2CA, PPP2CB, PPP2R1B, PPP2R3A, PPP2R5E, PPP4C, PPP5C, PPT1, PRC1, PRDM1, PRDX1, PRDX2, PRDX3, PRDX4, PRDX6, PRELID1, PRICKLE2, PRIM1, PRIM2, PRKAR2B, PRKCSH, PRKDC, PRKRA, PRMT1, PROM1, PRPF19, PRPF38A, PRPF40A, PRPS1, PRR36, PRRC2C, PRTFDC1, PRTG, PSAT1, PSEN1, PSIP1, PSMA3, PSMA4, PSMA7, PSMB1, PSMB2, PSMB3, PSMB6, PSMB7, PSMC3, PSMC3IP, PSMC4, PSMC5, PSMD1, PSMD11, PSMD12, PSMD14, PSMD2, PSMD6, PSMD7, PSME3, PSMG1, PSRC1, PTBP1, PTCD3, PTGES2, PTGES3, PTGR1, PTMA, PTMS, PTP4A2, PTPN13, PTPN5, PTPRG, PTPRM, PTTG1, PUM3, PUS1, PUS7, PXDN, PXMP2, PYGL, PYM1, QDPR, QSOX1, R3HDM1, RAB10, RAB11A, RAB11FIP1, RAB31, RAB3B, RAB3IP, RAB5IF, RABL6, RACGAP1, RAD1, RAD21, RAD23B, RAD51, RAD51AP1, RAD54L, RALY, RAN, RANBP1, RAP2B, RARB, RARS1, RBBP4, RBBP7, RBFOX2, RBM14, RBM17, RBM25, RBM3, RBM42, RBM47, RBM8A, RBMS1, RBMX, RBP1, RBP4, RBPMS2, RCC1, RCE1, RCN1, RCN2, RCOR2, RECQL4, REX1BD, REXO2, RFC2, RFC3, RFC4, RFC5, RFLNA, RFWD3, RIF1, RIMS2, RIPPLY3, RMI2, RNASEH1, RNASEH2A, RND2, RNF141, RNF26, RNPS1, ROR2, RPA1, RPA2, RPA3, RPL15, RPL18A, RPL35, RPL39L, RPL7A, RPL8, RPLP0, RPLP1, RPN1, RPN2, RPP30, RPS10, RPS17, RPS19, RPS19BP1, RPS2, RPSA, RRM1, RRM2, RRP1B, RRP36, RRP7A, RRP9, RRS1, RTCB, RTKN2, RTN3, RTN4R, RTRAF, RUFY3, RUVBL1, RUVBL2, SAC3D1, SACK1D, SAE1, SALL1, SALL2, SALL4, SAMHD1, SAPCD2, SARNP, SASS6, SBK1, SCD, SCNN1A, SDAD1, SDC2, SDC4, SDCBP, SDF2L1, SDHC, SEC11A, SEC13, SEC61B, SELENBP1, SELENOH, SELENON, SELENOW, SEM1, SEMA6A, SEPHS1, SEPTIN11, SEPTIN2, SEPTIN9, SERF2, SERPINH1, SERPINI1, SET, SF3A3, SF3B1, SF3B2, SF3B3, SFPQ, SFXN2, SGO1, SGO2, SGSM2, SH3BGRL3, SHISA9, SHMT1, SHMT2, SHTN1, SINHCAF, SIRAL1, SIVA1, SIX3, SKA1, SKA2, SKA3, SKIDA1, SKP2, SLBP, SLC16A1, SLC16A9, SLC1A1, SLC1A5, SLC25A1, SLC25A13, SLC25A24, SLC25A3, SLC25A37, SLC25A39, SLC25A6, SLC27A2, SLC29A1, SLC2A3, SLC31A1, SLC35B2, SLC35D2, SLC35F2, SLC35G1, SLC38A4, SLC39A1, SLC39A10, SLC39A14, SLC5A3, SLC5A6, SLIRP, SMAD1, SMAD2, SMAGP, SMARCA4, SMARCA5, SMARCB1, SMARCC1, SMARCD1, SMC1A, SMC2, SMC3, SMC4, SMC6, SMPDL3A, SMPDL3B, SMS, SND1, SNF8, SNRNP200, SNRNP25, SNRNP40, SNRNP70, SNRPA, SNRPA1, SNRPB, SNRPC, SNRPD1, SNRPD2, SNRPE, SNRPF, SNRPG, SNRPN, SNU13, SNX10, SNX24, SNX9, SOCS2, SOX12, SOX3, SPAG5, SPC25, SPDL1, SPECC1, SPHKAP, SPINDOC, SPMIP5, SPR, SPSB4, SQLE, SRM, SRP14, SRP72, SRP9, SRPK1, SRPRB, SRRM1, SRRT, SRSF1, SRSF10, SRSF11, SRSF2, SRSF3, SRSF7, SRSF9, SS18L2, SSB, SSBP1, SSBP3, SSR3, SSRP1, ST6GAL1, STARD7, STIL, STIP1, STMN1, STMP1, STOM, STOML2, STRAP, STRBP, STT3A, STT3B, STX3, SUCO, SULF1, SUMO1, SUMO2, SUMO3, SUPT16H, SUPT4H1, SURF2, SUV39H2, SV2A, SYDE2, SYNC, SYNCRIP, SYT6, SYT7, TACC3, TADA3, TAF15, TAF9, TAF9B, TAL2, TARBP2, TBCB, TCERG1, TCF3, TCF7L1, TCF7L2, TCN2, TCOF1, TDRD7, TEAD2, TEDC2, TENM4, TERF1, TET1, TEX15, TFAM, TFDP1, THOC1, THOC7, THOP1, THRAP3, THYN1, TICRR, TIMCC, TIMELESS, TIMM10, TIMM13, TIMM17B, TIMM23, TIMM50, TIMM8B, TIPIN, TJP1, TK1, TKT, TLCD1, TLK2, TLL1, TLNRD1, TLX1, TM7SF2, TMED10, TMED2, TMED9, TMEFF1, TMEM125, TMEM132A, TMEM141, TMEM147, TMEM14B, TMEM160, TMEM167A, TMEM177, TMEM183A, TMEM191B, TMEM200A, TMEM229A, TMEM230, TMEM38B, TMEM88, TMEM97, TMEM98, TMPO, TMSB10, TMSB15A, TMSB4X, TNIK, TNPO1, TOMM22, TOMM40, TOMM5, TOMM6, TOP1, TOP2A, TP53I11, TPD52L1, TPGS2, TPM1, TPM2, TPM3, TPM4, TPP2, TPR, TPRKB, TPX2, TRA2B, TRAIP, TRAP1, TRAPPC1, TRAPPC2L, TRIAP1, TRIB2, TRIM27, TRIM28, TRIM59, TRIM71, TRIP13, TRMT10C, TRMT112, TRMT6, TROAP, TSEN54, TSLIG1, TSLIG3B, TSPAN2, TSPAN3, TSPAN6, TSR1, TTF2, TTK, TUBA1A, TUBA1B, TUBA1C, TUBB, TUBB2B, TUBB3, TUBB4A, TUBB4B, TUFM, TUSC2, TXNDC12, TXNDC17, TXNDC5, TYMS, TYRO3, U2AF2, U2SURP, UBB, UBE2C, UBE2D1, UBE2E1, UBE2F, UBE2I, UBE2J1, UBE2K, UBE2N, UBE2R2, UBE2S, UBE2T, UCHL1, UCHL3, UCK2, UCP2, UFC1, UGDH, UGT3A1, UGT3A2, UGT8, UHRF1, UMPS, UNC119, UNC5D, UNG, UPF3B, UQCC2, UQCRH, USB1, USP1, USP10, USP13, USP14, USP39, USP7, UTP14A, UTRN, VAT1L, VCAN, VCP, VGLL2, VKORC1L1, VLDLR, VPS25, VRK1, WAPL, WDHD1, WDR18, WDR5, WDR77, WDR86, WEE1, WFDC2, WFIKKN1, WNK3, WTAP, XPO1, XRCC2, XRCC5, XRCC6, XRN2, XTBD1, YBX1, YLPM1, YTHDF2, YWHAB, YWHAE, YWHAH, YWHAQ, ZBTB12, ZBTB16, ZC3H14, ZC3H18, ZDHHC16, ZDHHC2, ZMPSTE24, ZMYM4, ZMYND19, ZMYND8, ZNF195, ZNF219, ZNF22, ZNF281, ZNF286A, ZNF326, ZNF358, ZNF445, ZNF462, ZNF48, ZNF519, ZNF593, ZNF614, ZNF620, ZNF66, ZNF664, ZNF682, ZNF695, ZNF708, ZNF714, ZNF724, ZNF730, ZNF738, ZNF765, ZNF85, ZNF93, ZWILCH, ZWINT

Column: 41467_2025_62523_MOESM11_ESM.xlsx-Fig_5a-g-Unnamed_3
Genes (1615): AAAS, AASS, ABHD17C, ABRACL, ACAT2, ACIN1, ACLY, ACOT7, ACSL3, ACTA1, ACTB, ACTG1, ACTL6A, ACTN1, ACTR1A, ACTR2, ACTR3, ACVR2B, ADAMTS19, ADAMTS7, ADGRL2, ADH5, ADRM1, ADSL, ADSS2, AFDN, AGBL5, AGL, AHCY, AHCYL1, AHSA1, AIDA, AIF1L, AIFM1, AIG1, AIMP2, AJUBA, AKAP12, AKIRIN1, AKR1B1, ALDH18A1, ALDH6A1, ALG8, ALYREF, AMOTL2, ANAPC11, ANAPC13, ANAPC15, ANAPC7, ANKRD1, ANKRD9, ANKS6, ANLN, ANP32A, ANP32B, ANP32E, ANXA11, ANXA3, ANXA5, AP1M2, AP1S2, AP2S1, APBA2, APEH, APLN, APLP2, APOE, APOO, ARF3, ARF5, ARG2, ARGLU1, ARHGAP10, ARHGAP11A, ARHGAP8, ARHGEF16, ARID3A, ARID3B, ARL2, ARL3, ARL4C, ARL6IP1, ARPC4, ARPC5, ARPC5L, ARSI, ASAP2, ASCC3, ASF1B, ASPM, ASRGL1, ATAD2, ATAD5, ATP11C, ATP13A2, ATP1B3, ATP2B1, ATP5MF, ATPAF1, ATXN10, AURKA, AURKAIP1, AURKB, AXL, AZIN1, B4GALT2, BABAM1, BANF1, BARD1, BARX2, BAX, BAZ1B, BBS7, BCAR1, BCAT1, BCAT2, BCL2L12, BCL7C, BCLAF1, BDNF, BIRC5, BLM, BLOC1S1, BMF, BMP4, BMP7, BNC1, BOD1, BPTF, BRCA1, BRCA2, BRCC3, BRD4, BRD7, BRI3BP, BRIP1, BSG, BTF3L4, BUB1, BUB1B, BUB3, BZW2, C12orf75, C1QBP, C1orf198, C1orf210, C1orf35, C21orf58, C4orf46, C5, C9orf40, CACNA2D3, CACYBP, CADM1, CALD1, CALM1, CALM3, CALU, CAMTA1, CAP1, CAPN6, CAPNS1, CAPRIN1, CAPZB, CARHSP1, CASP6, CASP8AP2, CBX1, CBX2, CBX5, CCAR1, CCAR2, CCDC124, CCDC14, CCDC167, CCDC88A, CCDC92, CCKBR, CCNA2, CCNB1, CCNB2, CCND1, CCNJL, CCT2, CCT3, CCT5, CCT6A, CCT7, CD24, CD276, CD320, CD59, CDC123, CDC20, CDC25A, CDC25C, CDC34, CDC42, CDC42EP1, CDC42SE1, CDC45, CDC6, CDC7, CDCA2, CDCA3, CDCA4, CDCA5, CDCA7, CDCA8, CDH11, CDH2, CDH8, CDK1, CDK2, CDK2AP1, CDK4, CDKN3, CDO1, CDT1, CDV3, CECR2, CELF1, CENPA, CENPB, CENPE, CENPF, CENPH, CENPK, CENPM, CENPN, CENPO, CENPS, CENPU, CENPV, CENPW, CENPX, CEP128, CEP55, CEP78, CERS2, CFL1, CFTR, CGN, CGNL1, CHAC1, CHAF1A, CHAF1B, CHCHD1, CHCHD2, CHCHD3, CHD7, CHEK1, CHLSN, CHN1, CHRNA5, CHST9, CHTF18, CIAO2A, CIAPIN1, CIB2, CIP2A, CITED2, CKAP2, CKAP2L, CKAP4, CKAP5, CKS1B, CKS2, CLDN10, CLDN6, CLDN7, CLIC4, CLN6, CLPTM1L, CLSPN, CLSTN2, CMC2, CMTM3, CMTM6, CMTM7, CNDP2, CNIH4, CNN1, CNN2, CNN3, CNOT7, COCH, COL26A1, COL2A1, COLGALT2, COMMD1, COMMD4, COMMD7, COPE, COPRS, COPS3, COPZ1, COQ2, CORO1C, COTL1, COX20, COXFA4, CPA4, CPAP, CPSF3, CPSF6, CPVL, CRACD, CRB3, CREG1, CRIM1, CSDE1, CSE1L, CSRP1, CSRP2, CTBP1, CTBP2, CTCF, CTDSPL, CTNNBIP1, CTNNBL1, CTPS1, CTTNBP2, CTXN1, CXADR, CYB5A, CYB5B, CYP51A1, DAB2, DAG1, DAP, DAPK3, DAZAP1, DBF4, DBI, DBN1, DBNDD1, DBNDD2, DCAF13, DCAKD, DCTN2, DCTPP1, DCXR, DDAH1, DDAH2, DDIT4L, DDOST, DDT, DDX39A, DDX39B, DDX46, DDX52, DEF8, DEK, DEPDC1, DEPDC1B, DERA, DESI2, DHCR24, DHCR7, DHFR, DHTKD1, DHX9, DIAPH1, DIAPH3, DICER1, DKC1, DLGAP5, DMAC1, DMKN, DNA2, DNAAF2, DNAJA1, DNAJC10, DNAJC15, DNAJC7, DNAJC8, DNAJC9, DNMT1, DPH3, DPP10, DPY30, DPYSL2, DPYSL5, DSCC1, DSTN, DTD1, DTL, DTYMK, DUSP3, DUT, DYNC1LI1, DYNC2I2, DYNLL1, DYNLL2, DYNLRB1, DYNLT1, E2F1, E2F4, E2F5, EBNA1BP2, EBP, ECHDC1, ECT2, EDN3, EDNRA, EEF1E1, EFHD1, EFNA4, EFNB2, EID2, EIF1AX, EIF2AK1, EIF2AK3, EIF2S1, EIF4A1, EIF4E, EIF4EBP1, EIF4EBP2, EIF4G1, EIF4G2, EIF5, EIF5A, ELAVL1, ELOVL2, ELOVL6, EMB, EMC10, EMC4, EMC6, EMC8, EML4, EMX1, ENHO, ENSA, ENTPD4, ENY2, EPB41, EPB41L3, EPCAM, EPHB2, EPN1, EPRS1, EPSTI1, ERAL1, ERBB3, ERF, ERG28, ERGIC1, ERH, ERI3, ERVK3-1, ESRP1, ESYT1, EWSR1, EXO1, EXOC5, EXOSC3, EXOSC8, EXT1, EZH2, EZR, F11R, F3, FABP7, FADS1, FADS2, FAM107B, FAM111B, FAM171A1, FAM184A, FAM241B, FAM89B, FANCA, FANCD2, FANCG, FANCI, FARP1, FARSB, FASN, FAT3, FBLIM1, FBN2, FBXO22, FBXO5, FDFT1, FDPS, FEN1, FERMT2, FEZ2, FGFBP3, FH, FHL1, FHOD1, FIBP, FIGN, FIRRM, FIS1, FKBP3, FKBP4, FLNA, FLRT2, FN1, FOXC1, FOXI3, FOXM1, FPGS, FREM2, FSCN1, FSD1, FSHR, FSTL1, FUBP1, FUCA2, FUS, FXYD6, FZD2, FZD7, G3BP1, G6PC3, GADL1, GALNT7, GART, GATA6, GCA, GCAT, GCH1, GCSH, GDAP1, GDE1, GDF11, GDI2, GGCT, GGH, GINS1, GINS2, GINS4, GJC1, GLCCI1, GLDC, GLI3, GLO1, GLOD4, GLRX3, GLRX5, GLUL, GMFB, GMNN, GNAS, GNB1, GNG10, GNG5, GNPDA1, GNPNAT1, GOLIM4, GOT2, GPATCH4, GPC2, GPC4, GPC6, GPR161, GPS1, GPX8, GREB1L, GSTP1, GTF2A2, GTF3C6, GTPBP4, GTSE1, GYG1, GYG2, GYPC, H1-0, H1-10, H1-4, H1-5, H2AC11, H2AC12, H2AC13, H2AX, H2AZ1, H2AZ2, H2BC9, H3-3A, H3C10, H3C2, H3C4, H3C7, H3C8, H4C3, HABP4, HACD1, HACD2, HACD3, HAPLN1, HAT1, HAUS1, HAUS2, HDAC1, HDAC2, HDGF, HDGFL3, HELLS, HEPH, HES4, HIKESHI, HINT2, HIP1, HIPK2, HJURP, HMCN1, HMGA1, HMGA2, HMGB1, HMGB2, HMGB3, HMGCR, HMGCS1, HMGN1, HMGN2, HMGN3, HMGN5, HMMR, HNMT, HNRNPA0, HNRNPA1, HNRNPA2B1, HNRNPA3, HNRNPAB, HNRNPC, HNRNPD, HNRNPDL, HNRNPF, HNRNPH1, HNRNPH3, HNRNPK, HNRNPL, HNRNPM, HNRNPR, HNRNPU, HNRNPUL1, HNRNPUL2, HOMER3, HOXB1, HOXB2, HPCAL1, HRAS, HS2ST1, HS6ST2, HSBP1, HSD17B10, HSP90AA1, HSP90B1, HSPA4, HSPA8, HSPBP1, HSPD1, HSPE1, HSPH1, HTATSF1, HYCC1, IARS1, ICA1, IDH1, IDH2, IFT57, IFT81, IGDCC3, IGF2, IGF2BP1, IGF2BP3, IGFBP2, IGFBP3, IGFBP5, ILF2, ILF3, ILK, ILKAP, IMPA2, INCENP, INF2, INPP5F, IPO5, IPO9, IQCJ-SCHIP1, IQGAP1, IQGAP2, IRS1, IRX3, IRX5, ISYNA1, ITGAE, ITGB8, ITSN1, JADE1, JDP2, JPT1, JPT2, KAZN, KCNJ6, KDELR2, KDM1A, KDM6A, KHDRBS1, KIAA1958, KIF11, KIF14, KIF15, KIF20A, KIF20B, KIF21A, KIF22, KIF23, KIF2C, KIF4A, KIF5B, KIFC1, KIT, KLHL23, KLHL5, KNL1, KNSTRN, KPNA2, KPNA3, KPNB1, KRAS, KRT18, KRT7, KRT8, L1TD1, LAMA1, LAP3, LAPTM4B, LBR, LDHB, LEPROTL1, LGI1, LIG1, LIMK1, LIN28A, LIN28B, LLGL2, LMCD1, LMNB1, LMNB2, LPAR2, LPIN2, LPP, LRATD2, LRP3, LRR1, LRRC42, LRRC59, LRRC8D, LRRN1, LRRN4, LSAMP, LSM14A, LSM3, LSM4, LSM5, LSM6, LSM7, LSM8, LSR, LY6E, LYPD1, LYPLA1, MAB21L4, MACF1, MACROH2A1, MACROH2A2, MAD2L1, MAD2L2, MAGED2, MAGOH, MAGOHB, MAL2, MAP1B, MAP1LC3C, MAP4K4, MAP7, MAPK1IP1L, MAPRE1, MARCKSL1, MAZ, MCM10, MCM2, MCM3, MCM4, MCM5, MCM6, MCM7, MCRIP1, MCRS1, MDFI, MDH1, MDK, MED12L, MED28, MEIS3, MELK, MEST, METRN, METTL3, MEX3A, MEX3D, MFAP2, MFGE8, MGST1, MICOS10, MID1, MIS18A, MIS18BP1, MKI67, MLEC, MLF2, MLLT11, MMD, MMP15, MMS22L, MND1, MORF4L1, MORF4L2, MOSPD1, MOSPD3, MPDU1, MPHOSPH6, MPND, MPV17L2, MRPL11, MRPL12, MRPL15, MRPL23, MRPL3, MRPL47, MRPL51, MRPL52, MRPS15, MRPS6, MRPS7, MRPS9, MRS2, MSH2, MSH6, MSI1, MSMO1, MT-ATP6, MTARC1, MTCH2, MTHFD1, MTHFD1L, MTHFD2, MTHFD2L, MTMR2, MTPN, MVD, MYADM, MYBL2, MYEF2, MYH10, MYH9, MYL12A, MYL12B, MYL6, MYL7, MYL9, MYO1B, MYO6, MYOF, MYRF, MZT1, N4BP2, NAE1, NANS, NAP1L1, NAP1L3, NASP, NAXE, NCAPD2, NCAPG, NCAPG2, NCAPH, NDC1, NDC80, NDST1, NDUFA11, NDUFA13, NDUFA9, NDUFAB1, NDUFAF8, NDUFB11, NDUFB6, NDUFC2, NDUFS5, NDUFS6, NECAB1, NECTIN2, NECTIN3, NEDD1, NEDD4, NELFCD, NELL2, NES, NEU1, NEXN, NFYB, NGRN, NHP2, NHSL1, NICOL1, NIPSNAP1, NIT2, NKAIN1, NLGN4X, NLN, NME1, NMU, NONO, NOP58, NOVA1, NPPB, NQO1, NR2F2, NR6A1, NREP, NRM, NSD2, NSDHL, NSG1, NSMCE4A, NT5C, NT5C3B, NT5DC2, NTN1, NTRK2, NUAK1, NUCKS1, NUCLEOLIN, NUDC, NUDT1, NUDT15, NUDT21, NUDT4, NUDT5, NUF2, NUP107, NUP205, NUP62, NUSAP1, NUTF2, NXPH2, OCIAD2, ODC1, ODF2L, OIP5, ORC6, PA2G4, PABPN1, PACC1, PAFAH1B3, PAICS, PAIP1, PAK4, PALLD, PALM2AKAP2, PANK3, PAPSS1, PARP1, PARVA, PAWR, PBK, PBRM1, PBX1, PCBP1, PCBP4, PCDH17, PCDH7, PCDHA12, PCGF2, PCGF5, PCLAF, PCMT1, PCNA, PCSK7, PCYT2, PDAP1, PDCD5, PDCL3, PDE7A, PDHB, PDIA4, PDIA6, PDLIM2, PDLIM3, PDLIM7, PDPN, PDZRN3, PEA15, PEBP1, PFDN1, PFDN2, PFN1, PGD, PGP, PGRMC1, PHACTR2, PHB1, PHF19, PHF5A, PHF6, PHGDH, PHIP, PHLDA1, PHPT1, PHTF1, PIF1, PIM1, PIMREG, PIN1, PIN4, PITPNC1, PITX1, PITX2, PKD2, PKDCC, PKIA, PKIB, PKMYT1, PKN3, PKP2, PLEKHA5, PLEKHA8, PLEKHG4B, PLEKHJ1, PLEKHO1, PLK1, PLPPR3, PMF1, PMS1, PNKP, PNN, POC1A, PODXL, PODXL2, POLA1, POLA2, POLD1, POLD2, POLR1F, POLR2D, POLR2E, POLR2F, POLR2J, POLR2L, POLR3K, POP7, POU2F1, PPA1, PPDPF, PPIA, PPIH, PPIL1, PPM1G, PPP1CA, PPP1CC, PPP1R14B, PPP1R1A, PPP2CA, PPP2CB, PPP2R1B, PPP2R3A, PPP2R5E, PPP4C, PPP4R1, PPP5C, PPT1, PPT2, PRAG1, PRC1, PRDM1, PRDX1, PRDX2, PRDX3, PRDX6, PRELID1, PRICKLE1, PRICKLE2, PRIM1, PRKAR2B, PRKDC, PRKRA, PRMT1, PRMT5, PRMT6, PROM1, PRPF19, PRR11, PRR36, PRSS8, PRTG, PSAT1, PSMA3, PSMA4, PSMA7, PSMB2, PSMB3, PSMB6, PSMB7, PSMC3, PSMC4, PSMC5, PSMD1, PSMD11, PSMD14, PSMD2, PSMD6, PSMD7, PSME3, PSMG1, PSPC1, PSRC1, PTBP1, PTBP3, PTGES3, PTGR1, PTMA, PTMS, PTOV1, PTP4A2, PTPN11, PTTG1, PWWP3B, PXMP2, PYM1, QDPR, R3HDM1, RAB10, RAB11A, RAB11FIP1, RAB31, RAB3B, RAB3IP, RAB5IF, RABL6, RACGAP1, RAD21, RAD23B, RAD51, RAD51AP1, RAD51C, RAD54L, RAI14, RALY, RAN, RANBP1, RARB, RBBP4, RBM12, RBM14, RBM15B, RBM17, RBM3, RBM4, RBM42, RBM8A, RBMS1, RBMX, RBP1, RBPMS2, RBX1, RCAN1, RCAN2, RCC1, RCN1, RCN2, RDH11, RDX, REC8, REXO2, RFC2, RFC3, RFC4, RFC5, RHEB, RHOD, RIPK2, RIPPLY3, RMI2, RNASEH2A, RND2, RND3, RNF2, RNPEP, RNPS1, ROCK1, RPA2, RPA3, RPL39L, RPN2, RPP30, RPS10, RPS27L, RRAS2, RRM1, RRM2, RRP36, RRP7A, RRS1, RSPO3, RSU1, RTCB, RTKN2, RTN3, RTN4R, RTRAF, RUVBL1, RUVBL2, RYK, S100A13, SAC3D1, SACK1D, SAE1, SALL1, SALL2, SALL4, SARNP, SASS6, SAV1, SBK1, SCD, SCUBE3, SDC2, SDCBP, SDF2L1, SDHC, SEC11A, SEC11C, SEC14L1, SELENOH, SELENOW, SEPHS1, SEPTIN11, SEPTIN2, SEPTIN3, SERF2, SERPINI1, SET, SF3A3, SF3B2, SFPQ, SFXN2, SGO1, SGO2, SH3BGRL3, SHISA9, SHKBP1, SHMT1, SHMT2, SHROOM3, SHTN1, SIGIRR, SINHCAF, SIVA1, SKA1, SKA2, SKA3, SKP2, SLBP, SLC16A1, SLC16A9, SLC1A5, SLC25A1, SLC25A13, SLC25A24, SLC25A3, SLC25A39, SLC25A6, SLC27A2, SLC2A3, SLC35B1, SLC35B2, SLC35D2, SLC39A10, SLC39A6, SLC3A2, SLC40A1, SLC7A5, SLFN13, SLIRP, SLITRK4, SMAGP, SMARCA4, SMARCA5, SMARCB1, SMARCC1, SMARCD1, SMARCE1, SMC1A, SMC2, SMC3, SMC4, SMOC1, SMOC2, SMPDL3A, SMS, SNF8, SNRNP25, SNRNP40, SNRNP70, SNRPA, SNRPA1, SNRPB, SNRPC, SNRPD1, SNRPD3, SNRPE, SNRPF, SNRPG, SNRPN, SNX10, SNX24, SNX7, SORBS3, SORT1, SOX11, SOX13, SOX4, SPA17, SPAG5, SPATS2L, SPC25, SPDL1, SPECC1, SPIN1, SPINDOC, SPINT1, SPMIP5, SPP1, SPSB4, SPTAN1, SPTLC2, SPTSSA, SQLE, SRI, SRM, SRP14, SRP9, SRPK1, SRPRB, SRRT, SRSF1, SRSF10, SRSF2, SRSF3, SRSF7, SRSF9, SSB, SSBP1, SSBP3, SSR3, SSRP1, STARD3NL, STIP1, STK25, STK26, STMN1, STMP1, STOML2, STRAP, STT3B, STX2, STX3, SULF2, SUMO1, SUMO2, SUMO3, SUPT16H, SUPT4H1, SURF2, SUV39H2, SYNCRIP, TAC3, TACC3, TADA3, TAF10, TAF15, TAF9B, TAGLN, TAGLN2, TALDO1, TARS1, TBC1D1, TBCB, TBL1X, TCERG1, TCERG1L, TCF3, TCF4, TCF7L1, TCF7L2, TCIM, TCOF1, TCP1, TDG, TDRP, TEAD2, TEAD4, TEDC2, TENM4, TENT5B, TERF1, TES, TFAM, TFDP1, TFPI2, TGFBR1, TGIF2, TGM2, THAP12, THOC7, THRAP3, THYN1, TIA1, TIGAR, TIMCC, TIMELESS, TIMM10, TIMM13, TIMM17B, TIMM23, TIMM50, TIMM8B, TJP1, TK1, TKT, TLCD4, TLK2, TLN1, TLNRD1, TM7SF2, TMED9, TMEFF1, TMEM106C, TMEM125, TMEM132A, TMEM147, TMEM160, TMEM167A, TMEM178A, TMEM183A, TMEM237, TMEM88, TMEM97, TMEM98, TMPO, TMSB10, TMSB15A, TMSB4X, TNFRSF12A, TNFRSF21, TNNC1, TOMM22, TOMM40, TOMM5, TOMM6, TOP1, TOP2A, TOPBP1, TOR3A, TP53I11, TPD52L1, TPGS2, TPM1, TPM2, TPM3, TPM4, TPR, TPRKB, TPX2, TRA2B, TRAPPC1, TRIAP1, TRIM24, TRIM28, TRIM44, TRIM59, TRIM71, TRIP13, TRIR, TROAP, TSEN15, TSEN54, TSLIG1, TSLIG3B, TSPAN13, TSPAN2, TSPAN33, TSPAN4, TSPAN6, TTF2, TTK, TUBA1A, TUBA1B, TUBA1C, TUBB, TUBB2B, TUBB3, TUBB4A, TUBB4B, TUBB6, TUFM, TXNDC12, TXNDC17, TXNDC5, TXNL4A, TXNRD1, TYMS, U2AF2, UBE2C, UBE2D1, UBE2E1, UBE2F, UBE2I, UBE2J1, UBE2L3, UBE2N, UBE2S, UBE2T, UBL7, UCHL1, UCHL3, UCK2, UCP2, UFD1, UGCG, UGDH, UHRF1, UNG, UPF3B, UQCC2, USB1, USP1, USP14, USP25, USP39, USP7, UTRN, VASP, VAT1, VBP1, VCAN, VKORC1L1, VMA12, VPS26A, VPS29, VRK1, WASF1, WDHD1, WDR1, WDR18, WDR5, WDR77, WDR86, WEE1, WFDC2, WFIKKN1, WWC2, XPO1, XRCC2, XRCC5, XRCC6, XRN2, XTBD1, YARS1, YBX1, YIF1B, YPEL2, YWHAB, YWHAE, YWHAH, YWHAQ, YWHAZ, ZBTB12, ZBTB16, ZDHHC12, ZDHHC16, ZDHHC2, ZFPM2, ZMPSTE24, ZNF185, ZNF219, ZNF22, ZNF281, ZNF286A, ZNF326, ZNF358, ZNF428, ZNF445, ZNF462, ZNF48, ZNF519, ZNF618, ZNF664, ZNF695, ZNF706, ZNF714, ZNF724, ZNF730, ZNF738, ZNF85, ZNF93, ZWILCH, ZWINT, ZYX
